Paper: PMC12561323
Gene lists read by software from the paper's tables and supplementary files (Rummagene). Names were converted to human gene symbols, whatever the organism studied; row order is not kept.

Column: animals-15-03011.nxml-Table_1-Gene_Name
Genes (5): BAX BCL2 CAT GPX3 SOD1
